Paper: PMC7057647
Source: Rummagene, which extracts columns of genes from supplementary tables. Genes are given as human symbols even where the study used another organism, and not in the table's order.

Column: biores.2019.0058.nxml--Gene
Caption: sec, and at 60°C for 1 min. Sequences for the primers are shown in **Table 1**  List of Primers Used in This StudyACANACTBCOL1A1COL2A1ELNGAPDHGFAPTUBA1AVIM
Genes (9): ACAN ACTB COL1A1 COL2A1 ELN GAPDH GFAP TUBA1A VIM
